Paper: PMC3715057
Gene lists read by software from the paper's tables and supplementary files (Rummagene). Names were converted to human gene symbols, whatever the organism studied; row order is not kept.

Column: v1.xml-TABLE_1-Genes_Affected
Genes (40): AKT3 C2CD2 CCDC183 CCSER1 CHST9 CIMIP6 CNTN5 DOK6 DPP6 ESR1 EXT1 FAM149A FGGY FKBP5 GALNTL6 LCE1D LCE3B LHFPL6 MAGT1 MAP4 MYO5B PADI4 PDSS1 PKNOX2 PRAMEF2 RAB31 RNF144B SDC2 SFMBT1 SIRPB1 STIM2 TDRD5 TMEM192 TYR UPK3B VGLL4 WDR47 ZHX3 ZMAT4 ZNF57
